Source: Rummagene, which extracts columns of genes from supplementary tables. Genes are given as human symbols even where the study used another organism, and not in the table's order.

Genes (1222): RPL4, XYLB, NAP1L1, LIG3, LRRC41, PCNA, EEF2, ZNRF3, TAMALIN, CTU1, PSMD3, SMARCAD1, UBAP2L, VIM, PRRC2A, HMGA2, LSM12, GEMIN5, GJA1, ARAF, HNRNPA3, SRRM1, RMDN3, MDN1, YTHDF2, TAF2, MYO6, SMG7, UGGT1, SLC25A12, CENPV, CAND1, RPS17, RBM4, PPP1CA, CEP44, DDX23, ARL6IP6, CHI3L2, NKAPD1, MYO1B, NDC1, BUB3, SCNN1D, ZNRF2, CNBP, YLPM1, SSB, H1-2, SPTLC2, PPP1R15B, MAP7D3, DHX30, DNAJC14, MDK, GTF2B, SNAP23, TRIP6, LARP4, LIN28B, DPM1, ADD1, ZC3H7B, ZGPAT, MYH10, PPP6C, ZNRD2, DDX10, CDKAL1, CMSS1, ARMCX3, ENO1, NCBP3, CHERP, BLM, GNAI3, HOOK2, FLOT1, RPL22L1, RPL10A, PER1, RBM10, CSRP2, RNF114, CCDC47, LIMA1, RRP12, ETFB, ILF3, DDX3X, SGPL1, POP1, ZNF706, RPL7, RCN2, EXOC4, AP3D1, LARP1, RBM28, TUBB3, ZNF281, ATP2B1, ATAD3B, RUVBL1, RRAS2, MTDH, RPL19, TCP1, CCT7, OTUD4, NEFL, SRSF9, MOV10, KPNB1, RNF5, ZNF148, RAF1, MAP7D1, TMEM201, ITIH2, HBS1L, SCAMP3, SPOCK1, KIF2C, TAF15, DDX41, DAZAP1, ZCCHC9, CEP43, SLC25A10, NCBP2, HNRNPU, IGF2BP2, NFKBIL1, CD2BP2, CKAP5, PTGDR, PTPN1, YME1L1, NOSIP, CCDC86, PPP6R1, RPL31, GRWD1, PLRG1, SNW1, FMNL2, SNTB2, ARGLU1, XRCC5, EIF4E, CFL1, FUS, TOP1, TRMT112, MCM7, HSP90B1, KARS1, SQSTM1, RBBP7, UCK2, TCERG1, HDDC2, SUN2, PSPC1, PSMC5, NOC2L, NOB1, PTBP1, TFRC, PELO, METTL13, RPL35, HELLS, AUP1, DNAJB6, RPL32, PEG10, SYS1, RPS13, NAP1L4, SNX1, RPF2, RPS27L, RPL17, IFRD1, PLEKHO1, SNRPA1, FXR2, ATP1A1, SFXN2, PPP1R12A, KLF4, ALDH18A1, NOAZFP, RBM6, GEMIN2, PANK4, RRP1B, SLFN11, LANCL3, GTF3C1, HEATR3, C1S, DCAF13, FBL, ZNF768, THRAP3, DDOST, EXOSC3, SEC16A, EBLN2, PSMB2, GGCX, HSPA5, MYO18A, VARS1, HNRNPA2B1, NXF1, SSR4, LASP1, TP53, NEDD4L, AURKB, YWHAB, RPL38, GNB1, FYN, SH2D3C, KIF22, GIGYF2, BCAR1, BCAR3, HNRNPF, RPL13, EIF2B4, TMEM209, CCT4, MDC1, EPB41L5, DSG2, RPL10, RPS21, HSD17B13, CCDC137, CTNND1, MAX, C1QTNF4, XRCC6, BAG5, WDR59, RO60, TDRD3, CACTIN, SNRNP70, RPL22, NPEPPS, LEMD3, IPO7, RNF126, ODF2L, U2SURP, EIF3E, CDCA8, RUVBL2, RFC1, ATOH8, CCNB2, PRRC2C, RNF138, GCG, DHX15, GART, UTP6, NUP214, PHF6, EIF3I, SAFB2, YWHAE, CGN, TOR1AIP1, PHB2, UIMC1, DERL1, HNRNPH2, RPS14, KTN1, ASCC3, NDUFA8, RFWD3, SMC2, PPIL2, H1-10, PPHLN1, RBM17, COPA, EPB41, IQSEC1, METAP1, DDX27, KPNA2, DVL2, SRSF3, C3, RPL8, MAP1B, SUPT16H, SRSF11, BRIX1, HSPB8, PPP2R2A, ALDOA, MACIR, PPIG, TUBB2A, RELA, NCAPH, DYNC1I2, SPCS2, ANKHD1, LRRC47, RADX, TSPYL1, ESYT1, SLC27A4, DDX56, APOOL, SCNN1G, RPS3A, PRDX6, SYCP2, DHX33, SF1, SV2A, KIDINS220, EQTN, ATG9A, RFC2, POLR2B, CHAMP1, MELK, GPRASP2, CTPS1, RFC4, SNRPD2, ZCCHC17, MZT2B, MKI67, MLF1, NHP2, SMC3, PRR11, EPB41L2, TMEM131, RBM39, RPL15, CHTOP, UBTF, RFX5, PCID2, MARK2, STAU2, RPL35A, HNRNPDL, DDX17, COPG1, RPS3, ZC2HC1A, CANX, MSI1, DNAJB12, TUBA1C, EDC4, SEL1L, RPL21, PHB1, OOSP2, FBXO5, ZNF638, DOCK7, NPM3, SUPT5H, DUS3L, HACL2, LDHA, STYK1, ACTR2, NEMP1, ILF2, PDIA3, GNAS, ADAR, IPO13, CCT5, CCT6A, FBXO28, DHX37, ATP23, HSDL2, SRSF7, RPS16, COPE, MORF4L2, FANCI, DDX18, SRSF10, NUP153, CHD1L, CIT, SNIP1, RPL6, DDX1, C8orf33, PPP6R3, CFL2, PUM1, RBM3, MTREX, RBM22, NEFM, MKRN2, CRIPT, CPSF4, RCN1, HNRNPM, CDC42EP1, TSLIG3A, PPP1R9B, DDX39A, DNAJB11, NOP9, ATG2B, PIK3R4, TUBB4A, BTAF1, PKP4, ATXN2, FAF2, SLC12A2, NDUFB3, ANAPC1, RPL27, PSMA1, ZNF24, AMFR, YTHDF3, MYO1C, ERLIN2, RPL13A, PKP2, NUCLEOLIN, NOLC1, PLEC, CPSF1, GPN3, TCOF1, LLPH, UQCRQ, PSMB4, HSPB1, EIF6, KIF2A, LUC7L, DDX6, COLGALT1, DNAJC11, TMCC3, SCRIB, RPL9, RPL26L1, EXOSC8, CBX5, POLR1G, LARP4B, PSMA7, CDC42BPB, ZKSCAN1, FAU, KHDC3L, STOM, MAP7, HNRNPUL1, DNAJA2, HOXA5, DSC3, PTDSS1, EPRS1, GPATCH1, PHGDH, NAT10, MTFR2, YWHAZ, YWHAH, SVIL, PGM3, ABCF2, CEP170, HSPA4L, MYBBP1A, SLC4A7, PDCD4, MYO1D, SYNPR, SRPRB, RPS18, RAB11FIP5, USP10, DDX28, UTP14A, RANBP1, LEMD2, ZBTB7A, CCT2, GNL2, RANGAP1, CEP131, ZNF691, GADD45GIP1, ZFP36L2, RPL29, EXOSC4, RPL7A, SMARCA4, DICER1, LGR4, CLN6, RPS15A, SCYL1, PSMC4, IMPDH2, INCENP, SERPINH1, RACGAP1, H1-0, STK33, EIF4A3, ABCF1, RPL23A, RLF, PABPC4, SREK1IP1, RPL12, ASPM, RRS1, CIRBP, RPS23, DNAJA1, ADAM15, ELAVL1, PRPF8, WAPL, AHNAK, RTN3, KIF23, REEP4, PPP2R1A, SNU13, NFXL1, RRP9, EXOC5, RHBDF2, GAS1, MAGED1, TMCO1, ZC3H4, ZCCHC3, SMARCA5, NEK7, SNX5, ELOB, LMNB2, RIOK2, NDUFAF3, EXOSC2, NOP56, ARL6IP4, FASN, DYNC1H1, RBM5, AP2A1, ARCN1, ERH, GALK1, RNF113A, ZFR, POLR2I, PPM1F, ELOA, PGAM2, MAZ, SF3B1, RPL23, GTPBP4, TJP1, RPSA, ZC3H11A, RPS25, SLU7, RPS7, CAND2, RABL3, NFX1, RPL18, NDUFAF8, TUBA1B, TMEM109, NIFK, HAX1, SKIC2, PXN, TECR, BOLA2, SFTPA2, ARMC6, RPS24, U2AF1, YIF1B, GTF2IRD2, RPS2, RRBP1, EXOC6, STEEP1, POLR1C, RACK1, CHCHD3, XRN2, TMEM33, RSPO4, RTCB, TUBB2B, CCDC124, NOL6, PRKDC, DDX21, STX6, YES1, EXOSC10, CCDC59, JUN, RNPS1, GOSR1, MRE11, MCM5, NCOA4, SRSF4, POLR1E, RBBP6, SPTLC1, RPL18A, PJA2, NUMA1, ZNF593, SP1, FLOT2, HNRNPR, HNRNPH3, LTV1, FIP1L1, ACACB, EIF4G1, RPS27, COMT, MPG, CPEB4, ACSL3, TPM3, EBNA1BP2, TRA2B, HMGA1, DZANK1, PRPF6, SDF4, SLC7A5, PRKAR1A, RPS5, RPS15, EIF4A1, NOP16, TIMM44, ZNF622, SNRPC, EMD, CLGN, SMTN, MAP4, LYAR, TFIP11, PCNT, PTPN13, SLTM, H1-1, RPS9, UTP18, DDX54, RPL5, ACIN1, MSH2, PKN3, CASC3, VCP, MMGT1, ZBTB10, CIAO1, RBM34, PSMC1, NOL10, INA, CPSF7, SAE1, LUC7L3, EPB41L3, GNL3, G3BP2, CAPRIN1, GCN1, PCM1, LLGL1, ATXN2L, STUB1, PATL2, HNRNPK, MACO1, PCBP2, PHF5A, RBM14, AMBRA1, STAU1, KRI1, TES, YBX3, BOP1, UTP11, DERL2, CLCC1, EIF5B, SENP1, DDX20, FXR1, SDF2, SLX9, EWSR1, GNAI2, ZNF512, NUP50, SF3A1, BCLAF1, RXFP4, ZNF787, GMPPA, NOP58, TSR1, EEF1B2, MCM4, GRSF1, MTFR1L, SERBP1, MICOS13, POLDIP3, RPL28, RIOK3, PPM1G, CLPB, DNAJC19, PDS5A, PRDX1, RALY, PRPF19, RRP15, RPLP2, ERBIN, SRSF5, MTOR, BAZ1B, POLD3, RIF1, NUSAP1, WDR46, AKAP8, EIF2S1, ASPH, NCAPH2, TRA2A, SAMD1, MBNL1, STRAP, SART1, CHAF1B, RANBP2, DSP, TPM4, HIVEP2, ESYT2, POLR1A, DDX50, DNAJC10, RBM8A, TRIM28, ZBTB21, RPL14, TRIM32, NHSL3, TNRC6A, DCAF7, GNB2, UPF1, RAE1, UNC45B, TUBB6, HELZ, CP, SUGP2, NKRF, RRP1, UPF3B, TMOD3, WDR1, BAG3, ZNF143, IRS2, PDLIM5, SART3, SFXN1, EXOSC6, EFTUD2, ZNHIT6, PCMT1, FARSA, NUP107, PSMC6, CDC42BPA, PDLIM7, LUZP1, LBR, YY1, NUP133, POLD1, XPO1, SMN1, FRMD8, CDC5L, NUDT21, TSR3, MLST8, ZNF346, RAN, SUV39H1, ATXN10, FKBP8, RPS19, ADAM17, PRC1, PSMB1, WDR33, SF3B2, DDX5, EIF2B3, ELOC, PUF60, ABCE1, AKAP11, STOML1, ATAD3A, NOP2, CSE1L, CIAO2B, AFG3L2, UBR4, GPATCH4, CTTN, STK26, POLR2A, VPS4A, RCC1, TUBGCP2, RAD50, NKAP, RHOT2, HNRNPAB, DIS3, CCT8, WDR75, LIMD1, ZMPSTE24, PRPF40A, CWC25, YWHAG, EIF2B5, ZCCHC8, TUBB, DHX36, FUBP3, SNRNP48, IKZF4, ANKRD26, HNRNPH1, CTNNA1, LSG1, DHX8, NOP53, ADGRA3, LRRC59, DNTTIP2, PRRC2B, ABCA12, UFL1, SLC16A1, TYK2, PDCD11, ZKSCAN8, EXOC7, GBF1, UNC45A, PARP2, EXD2, AURKAIP1, CAPZA1, SRSF1, ATP2B4, RNF214, RLBP1, ZC3HAV1L, POM121C, FMR1, WTAP, RPL26, IGF2BP3, OXA1L, JUP, PIMREG, HSPA8, PRP4K, DNAJC16, SON, SRSF6, SLC1A5, HP1BP3, RPL3, ALYREF, NDUFAF4, TAF8, ZNF598, TENT2, UBE2G2, MTA2, PES1, PTBP3, GAPDH, SDF2L1, ATP2A2, SRPK1, ARPC4, SLC30A9, ZC3H14, ZNF326, RSU1, AATF, LMNA, IRAK1, TCTA, NCAPD3, DRG1, NDUFS5, MCM3, ZNF629, CPSF2, HIC2, YTHDC2, RPS19BP1, TOP2B, MAGEB2, SAFB, CDC73, PPAN, TRIM4, UMPS, RBM15, FBXO3, SYNCRIP, PRKAR2A, BRIP1, NDUFA13, BYSL, HNRNPUL2, SLC25A24, ATP6V1A, MECOM, MPRIP, GRAMD1A, SLC25A13, WDR18, MT-ATP8, GTF3C5, TRAFD1, SEC22B, DHX9, LANCL2, FLNA, EIF3D, FTSJ3, SLC25A11, MAP2K2, NONO, TAOK2, RPL34, LSM14B, H1-4, RPS6, RPAP1, RPS29, STX7, YTHDC1, DDX46, SMG6, MATR3, CAD, EHD4, RPS20, ARHGEF2, RPS28, SMC1A, RNF224, MYH9, RALGAPB, PSMA5, RBM47, RRP7A, XRCC1, IPO9, NSF, UBR5, IMMT, RPS8, HSP90AB1, SP3, MACROH2A1, GANAB, PKM, IK, RICTOR, MPC1, MYL6, NUP93, TRIM41, SMC4, CALU, MFAP1, CLASP2, ZC3H15, ABT1, EGLN1, FAR1, CDK1, G3BP1, RPL11, MLF2, HEATR1, CTCF, SAV1, KIF14, NOP14, FHL3, SNRNP27, UQCR11, RFC3, EIF2S3, PSMC3, CLPTM1, PCYT1A, DIAPH3, CGGBP1, TAOK1, MAG, NTPCR, TELO2, RPS6KA3, NOM1, RPN1, CCT3, NUP42, USP9X, SF3A3, BMS1, RTN4, XPOT, LMNB1, ALG1, SDAD1, BANF1, CIP2A, TRIM21, C1GALT1C1, FHL1, C1orf35, EIF2S2, CIRSR, SKP1, SFXN4, CEP55, TATDN2, PNN, BAG2, PARP1, VDAC3, TIMM50, RPL37A, KLF16, PUM2, SLC35E1, LTN1, ESS2, NUP205, U2AF2, NPM1, UBIAD1, ZMYM4, ZC3H7A, CKAP4, WIZ, BASP1, IGF2BP1, TRAF4, SLC25A5, RBM4B, DDX47, RPL27A, PDCD2, RBM27, EEF1G, NCLN, DHX35, RPL36, SLC25A6, NUP43, RAP1A, HSPH1, RBM25, KHSRP, NUFIP2, LAMTOR1, ABLIM1, RBBP4, HNRNPD, TMA16, PABPN1, BUD23, RCC2, ACTL6A, RSPRY1, GTF2I, PPIA, YBX1, RP9, H4C1, DNAJC7, CWF19L2, FZD8, RPL39, TCF25, PRPF4, SRP9, TMEM161A, VDAC2, RAI14, NUP98, ATP6V1H, PSMD4, IPO8, RPN2, RSL24D1, RPL24, H1-3, PDLIM3, FAM120A, SNRNP200, AIF1, LUC7L2, HNRNPL, DNAJB1, JPH1, CORO1C, RPL30, LDHB, ATP7B, CLTC, SLC25A22, GNL3L, ZC3HAV1, NOL12, TOP2A, SRRM2, ZC3H18, AIMP1, DENND4A, HNRNPA0, SYTL5, RSL1D1, SH2D3A, HDAC1, RTN2, HSP90AA1, LYN, RPS12, REXO4, ZC3H8, TRIP13, PSMC2, RPS11, TUBB4B, ZNF121, PARD3, AKAP8L, LIN7C, EZR, EXOC8, YWHAQ, ABCD3, PCBP1, CBX3, UBAC2, ZFP91, HLTF, ERLEC1
Column: 18_2021_3845_MOESM11_ESM.xlsx-wt_vs_GFP-T_Gene_names; 18_2021_3845_MOESM11_ESM.xlsx-mut_vs_GFP-T_Gene_names
Caption: Supplementary file11 (XLSX 5241 KB)

Paper: PMC8233286
